Paper: PMC11111765
Gene lists read by software from the paper's tables and supplementary files (Rummagene). Names were converted to human gene symbols, whatever the organism studied; row order is not kept.

Column: 41419_2024_6741_MOESM1_ESM.pdf-2-Name
Genes (6): PTPRK, DDX60, BTG3, ADAMTS18, WWC3, HECW1
